Gene lists read by software from the paper's tables and supplementary files (Rummagene). Names were converted to human gene symbols, whatever the organism studied; row order is not kept.

Genes (814): AAMP ABCB1 ABCD1 ABCD2 ABHD3 ABR ACADSB ACADVL ACE ACKR3 ACOX3 ACSS2 ADA ADAM12 ADAM15 ADCY3 ADGRE5 ADM ADPRH ADTRP AFDN AGO4 AGPAT4 AHNAK AK1 AK4 ALG3 ALK ALOX5 AMPD2 ANAPC10 ANK1 ANKEF1 ANKRD27 ANKRD28 ANKS6 ANO6 ANTXR2 ANXA2 ANXA5 AP3B2 APAF1 APOL3 APPL1 AQP3 ARL3 ARPC3 ARSG ASB8 ASCL2 ATOSA ATP23 ATP2B4 ATP6V0A1 AUTS2 B3GALNT2 B3GALT2 B3GAT3 B4GALT1 BAG3 BCAP31 BCAT1 BCKDK BCL3 BICD2 BLM BLMH BLVRB BMAL1 BORCS5 BRS3 BTG2 BTLA C1orf141 C21orf91 C22orf23 C3AR1 C9orf72 CA2 CABS1 CACNB3 CAMK2N1 CAMLG CAMTA1 CAP2 CARD19 CARM1 CASK CASP1 CASP7 CASP9 CAST CBX2 CCDC116 CCDC61 CCL20 CCNC CCR2 CCR5 CCT3 CCT5 CD22 CD274 CD28 CD2AP CD55 CD6 CD96 CDC26 CDC42 CDC42EP3 CDH12 CDH26 CDH4 CDKN2D CEBPD CEBPG CEP43 CEP44 CER1 CERK CFAP141 CFAP298 CFAP418 CFH CFHR2 CFLAR CFP CHD7 CHN1 CHST10 CHURC1-FNTB CIAO3 CIC CLEC2B CLIC3 CLIC5 CLOCK CMTM6 CNOT10 CNOT12 CNOT4 CNTLN COASY COL16A1 COL25A1 CORO2A CORO6 COX4I1 COX6B2 CPD CPNE3 CPT1A CROT CRY1 CRYBG3 CRYGN CSAD CSGALNACT2 CSNK1E CSTF2 CTDSP2 CTLA4 CTNNA1 CTSB CTSH CUTC CWF19L1 CXCR6 CYB561 CYP27B1 CYP2E1 CYTIP DAB1 DAZAP1 DCPS DCTD DDX19A DDX60L DECR1 DENND3 DHRS1 DHRS13 DHRS7 DHX32 DHX40 DHX58 DISC1 DMRTC2 DNAJC10 DPH6 DPP4 DPY19L4 DRC2 DSE DST DTX1 DUSP22 DUSP3 DUSP8 DYM DYNC2I1 DYNLT3 EBF3 ECE1 EDEM2 EEF1AKMT3 EFCAB14 EFEMP1 EFNB3 EIF2B2 EIF4A1 ELL ELL2 ELOVL4 ELOVL6 ELP1 ELP3 EMB EML3 EMP1 ENPP2 ENTPD6 EPAS1 EPB41L4A EPG5 ERGIC2 EVL EXT1 F5 FAABTP FAAH2 FABP1 FAHD2A FASTKD4 FES FEZ1 FHL1 FKBP11 FKBP4 FLOT1 FLT3LG FOSL2 FOXJ2 FRMD4B FSCN2 FURIN FYB1 G3BP1 GAB3 GABBR1 GABRA4 GAD2 GALC GALNT1 GALNT10 GALNT18 GAS2 GBP5 GCFC2 GDI1 GDI2 GDPD1 GEMIN8 GFRA2 GGT1 GHITM GIMAP1 GIMAP5 GIT1 GLA GLCCI1 GLO1 GLUD1 GLUL GNA15 GNG2 GNL1 GNL3L GNPNAT1 GOLIM4 GPD1 GPKOW GPR61 GPR87 GRAMD1B GREM2 GRTP1 GSTM1 GTF2E1 GYG1 HABP4 HCLS1 HDAC3 HDAC4 HEATR5A HEBP2 HELZ HES3 HES5 HEXB HIF1A HIF1AN HIPK2 HLF HPGD HSD11B1L HSD17B6 IFI44 IFT122 IFT38 IFT74 IL12RB1 IL12RB2 IL17A IL17F IL18R1 IL18RAP IL1R1 IL23R IL26 IL2RB IL32 IL4I1 IL6R IL7R IMPDH1 INSIG1 IQCE IRAK2 IRF1 IRF2BPL ITGA2 ITGA3 ITGA4 ITGA6 ITGAX ITPA JAK3 JAKMIP1 JAKMIP2 JMJD6 JUN JUNB KARS1 KBTBD2 KCNA2 KCNA3 KCND3 KCNN4 KDSR KIF19 KIF21A KIF21B KIF26B KIF5C KLF1 KLF13 KLF6 KLHDC10 KLHL14 KLHL15 KLHL27 KLHL7 KLRB1 KPNA4 LAMP5 LAPTM4B LATS2 LBR LCP1 LDHD LEMD3 LEPR LETM2 LFNG LIMS1 LINGO4 LMO1 LMO4 LONRF1 LONRF3 LPCAT4 LRMDA LRP12 LRRC40 LRRC8E LTA4H LTBP4 LZTFL1 MACF1 MAD2L2 MAGED4 MAML3 MAN1A2 MAN2A2 MAP2K3 MAP3K10 MAP3K15 MAP3K3 MAP3K4 MAP3K5 MAP3K6 MAPK10 MAPK13 MAPK3 MAPRE2 MAST1 MB21D2 MBTPS2 MCAM MCF2L2 ME1 METRNL MICA MICB MIDN MIOS MKNK2 MLKL MMAA MPI MPP1 MPV17L MRPL10 MRPL58 MSC MTMR10 MTMR6 MTREX MVP MXD1 MYC MYD88 MYLK3 MYNN MYO1F NABP1 NACC2 NADK2 NALF2 NARF NCF4 NCOA2 NDRG1 NDRG3 NDUFA11 NDUFA9 NDUFB8 NELFE NEO1 NETO2 NEUROD2 NIPSNAP1 NIT1 NKIRAS1 NLRP5 NMD3 NME8 NMRK1 NOP56 NPAS2 NPC1 NPDC1 NR1D1 NR1D2 NR1I2 NRDE2 NT5E NUAK2 NUBP1 NUCB2 NUDT5 NXPE3 OAS1 ODAPH ODF2L OGFOD3 OGFRL1 OPALIN OPN3 OR13F1 OR56A4 OSBP2 OSBPL6 OSTF1 P2RX5 PACRGL PAG1 PALLD PAM PAQR3 PAQR7 PAX9 PCBP4 PCCA PCTP PCYT1A PDCD10 PDCD1LG2 PDCD4 PDCL3 PDE7A PDGFA PDK3 PDP2 PDZD11 PELO PER1 PERP PGS1 PHC2 PHF11 PHKA2 PHLDA1 PHLDA3 PIANP PIAS3 PIGF PIH1D1 PITPNC1 PITPNM1 PLAUR PLCB1 PLCD1 PLD1 PLD2 PLEKHF1 PLEKHG3 PLOD3 PLPP2 PLSCR3 PLXNC1 PLXND1 PMFBP1 POLDIP3 POLR1E POLR1H POLR3C POP1 PPA1 PPARG PPID PPOX PPP1R16A PPP2R2B PPP4R1 PPP4R2 PPP5C PPT1 PRDM8 PRDX4 PRKCD PRKD3 PRMT3 PROZ PRPF6 PSMA6 PSMB2 PSMC5 PSMG3 PTGES3L-AARSD1 PTMS PTP4A1 PTPN13 PTPN2 PTPRM PXK RAB11FIP5 RAB18 RAB31 RABAC1 RADX RALGDS RAMAC RANBP9 RAP2A RAPGEF1 RAPH1 RARG RASSF2 RBL2 RCAN2 RCL1 RCN1 REG4 RET RETSAT REV3L RFESD RFNG RFX2 RGMB RGS6 RHBDD1 RHPN2 RIPK2 RNF112 RNF14 RNF141 RNF144B RNF149 RNF19A RNF44 RNF6 RNFT1 RNH1 ROGDI ROPN1L RORA RORC RPL38 RPRM RPS17 RPS24 RPS6KA3 RPS6KB2 RUNX1 RUVBL1 RWDD4 S100A13 S100A6 SAMD13 SATB1 SAXO6 SBF2 SBNO2 SCD SCRN1 SCT SDE2 SDF4 SEC14L1 SEC23A SEC62 SECTM1 SELL SETD3 SETD7 SETDB2 SFXN2 SFXN3 SGSM2 SH2B2 SH3BP1 SHISA5 SHISAL2A SHQ1 SHROOM2 SIAE SIDT2 SIPA1 SLAMF1 SLAMF6 SLC15A4 SLC25A12 SLC25A19 SLC25A20 SLC25A31 SLC27A2 SLC2A1 SLC35G1 SLC37A4 SLC38A5 SLC38A9 SLC4A10 SLC6A9 SLC9B2 SLCO6A1 SLIRP SLK SMAD3 SMAP1 SMAP2 SMARCD2 SMOX SNAP23 SNAPC1 SNRK SOX5 SOX6 SP140L SP4 SPART SPIDR SPOCK2 SPTBN1 SPTY2D1 SRD5A3 SRGN SSBP3 ST3GAL4 STAT1 STAT3 STC2 STIM1 STING1 STN1 STOM STX11 SUCLA2 SUPT20H SYNM SYTL2 TAF12 TANC2 TBC1D2 TBC1D31 TBC1D5 TBC1D8 TBCA TBCCD1 TBX2 TBX21 TC2N TCEAL3 TCP11L1 TDP1 TDRKH TENT4B TGFBR2 THAP3 THBS1 THOC3 TIFA TIPARP TJP2 TM4SF18 TM6SF1 TMCC3 TMED8 TMEM119 TMEM138 TMEM156 TMEM184B TMEM209 TMEM263 TMEM64 TMEM71 TMEM9B TMTC4 TNFAIP3 TNFRSF10B TNFRSF1B TNFRSF25 TNFSF13B TOB1 TOMM7 TP53INP1 TP53INP2 TPCN1 TRADD TRAK1 TRAPPC1 TRIB2 TRIM14 TRIM25 TRPS1 TSHZ3 TSSK6 TTC39C TTF1 TTLL12 TUFM TWNK TXK TXN TYMP UBE2H UBL3 ULK1 UNC93B1 USP10 USP30 VAMP3 VDR VGLL2 VIM VPS4B VPS50 VSIG1 VWA3B WDFY2 WDFY3 WDR59 WDR70 WIPI1 WNK2 WRN XRCC1 XRRA1 YBX3 YIF1A YKT6 ZBTB38 ZC2HC1A ZC3H6 ZCRB1 ZDHHC9 ZFAND2B ZFP1 ZFP36L1 ZFYVE28 ZMAT3 ZNF195 ZNF214 ZNF232 ZNF281 ZNF574 ZNF624 ZNF652 ZNF74 ZNF837 ZNRF1
Column: pone.0038510.s006.xls-Sheet1-Ensemble_ID
Caption: associations for each pertinent transcript using the GWAS catalog [22], (Table S1 for RNASeq; **Table S2**)  Known GWAS disease associations within upregulated transcripts in Th17-enriched cells compared to Th17-negative CD4+ T cells according to Microarray.(XLS)  Click here for additional data file

Genes (890): AAMP AARSD1 ABCB1 ABCD1 ABCD2 ABHD15 ABHD3 ABR ACADSB ACADVL ACE ACKR3 ACOX3 ACSS2 ADA ADAM12 ADAM15 ADCY3 ADM ADPRH ADTRP AFDN AGO4 AGPAT4 AHNAK AK1 ALG3 ALK ALOX5 ALPK1 AMPD2 ANAPC10 ANK1 ANKEF1 ANKRD27 ANKRD28 ANKS6 ANO6 ANTXR2 ANXA2 ANXA5 AP3B2 APAF1 APOL3 APPL1 AQP3 ARL3 ARL4A ARPC3 ARSG ASB8 ASCL2 ATOSA ATP23 ATP2B4 ATP6V0A1 ATRIP AUTS2 B3GALNT2 B3GALT2 B3GAT3 B4GALT1 BAG3 BCAP31 BCAT1 BCKDK BCL3 BICD2 BLM BLMH BLVRB BMAL1 BOP1 BORCS5 BRS3 BTG2 BTLA C1orf141 C21orf91 C22orf23 C3AR1 C9orf72 CA2 CABS1 CACNB3 CAMK2N1 CAMLG CAMTA1 CAP2 CARD19 CARM1 CARNMT1 CASK CASP1 CASP7 CASP9 CAST CBLB CBX2 CCDC116 CCDC61 CCL20 CCNC CCR2 CCR5 CCT3 CCT5 CD22 CD274 CD28 CD2AP CD55 CD6 CD96 CDC26 CDC42 CDC42EP3 CDH12 CDH26 CDH4 CDKN2D CEBPD CEBPG CEP43 CEP44 CER1 CERK CFAP141 CFAP298 CFAP418 CFH CFHR1 CFHR2 CFLAR CFP CHD7 CHN1 CHRM5 CHST10 CIAO3 CIC CITED2 CLEC2B CLIC3 CLIC5 CLOCK CMTM6 CNOT10 CNOT12 CNOT4 CNTLN COASY COL16A1 COL25A1 CORO2A CORO6 COX4I1 COX6B2 CPD CPNE3 CPPED1 CPT1A CROT CRY1 CRYBG3 CRYGN CSAD CSGALNACT2 CSNK1E CSTF2 CTDSP2 CTLA4 CTNNA1 CTSB CTSH CUTC CWF19L1 CXCR6 CXorf38 CYB561 CYFIP1 CYP27B1 CYP2E1 CYTIP DAB1 DAZAP1 DCAF4 DCAF6 DCPS DCTD DDX19A DDX60L DECR1 DENND3 DHRS1 DHRS13 DHRS7 DHX32 DHX40 DHX58 DISC1 DMRTC2 DNAJC10 DPH6 DPP4 DPY19L4 DRC2 DSE DST DTX1 DUSP22 DUSP3 DUSP8 DYM DYNC2I1 DYNLT3 DYNLT4 EBF3 ECE1 EDEM2 EEF1AKMT3 EFCAB14 EFEMP1 EFNB3 EIF2B2 EIF4A1 ELL ELL2 ELOVL4 ELOVL6 ELP1 ELP3 EMB EML3 EMP1 ENPP2 ENTPD6 ENTREP3 EPAS1 EPB41L4A EPG5 ERGIC1 ERGIC2 ERMP1 EVA1C EVL EXT1 F2R F5 FAABTP FAAH2 FABP1 FAHD2A FASTKD4 FES FEZ1 FHL1 FKBP11 FKBP4 FKBP5 FLNA FLOT1 FLT3LG FNTB FOSL2 FOXJ2 FRMD4B FSCN2 FURIN FYB1 G3BP1 GAB3 GABBR1 GABRA4 GAD2 GALC GALNT1 GALNT10 GALNT18 GAN GAS2 GBP5 GCFC2 GDI1 GDI2 GDPD1 GEMIN8 GFRA2 GGT1 GHITM GIMAP1 GIMAP5 GIT1 GLA GLCCI1 GLI2 GLO1 GLUD1 GLUL GNA15 GNG2 GNL1 GNL3L GNPNAT1 GOLIM4 GPD1 GPKOW GPR61 GPR87 GRAMD1B GREM2 GRTP1 GSTM1 GTF2E1 GYG1 H2AJ HABP4 HCLS1 HDAC3 HDAC4 HEATR5A HEBP2 HELZ HES3 HES5 HEXB HIF1A HIF1AN HIPK2 HLF HPGD HSD11B1L HSD17B6 IFI44 IFT122 IFT38 IFT74 IL12RB1 IL12RB2 IL17A IL17F IL18R1 IL18RAP IL1R1 IL23R IL26 IL2RB IL32 IL4I1 IL6R IL7R IMPDH1 INSIG1 IQCE IRAK2 IRF1 IRF2BPL ITGA2 ITGA3 ITGA4 ITGA6 ITGAX ITPA JAK3 JAKMIP1 JAKMIP2 JMJD6 JUN JUNB KARS1 KBTBD2 KBTBD4 KCNA2 KCNA3 KCND3 KCNN4 KDM1B KDM5B KDSR KIF19 KIF21A KIF21B KIF26B KIF5C KLF1 KLF13 KLF6 KLHDC10 KLHL14 KLHL15 KLHL27 KLHL7 KLRB1 KPNA4 KRABD5 LAMP5 LAPTM4B LATS2 LBR LCP1 LDHD LEMD3 LENG9 LEPR LETM2 LFNG LGALS3 LIMS1 LIMS3 LINGO4 LMO1 LMO4 LONRF1 LONRF3 LPCAT4 LRMDA LRP12 LRRC40 LRRC8E LRRFIP1 LST1 LTA4H LTBP4 LY75 LYN LZTFL1 MACF1 MAD2L2 MAGED4 MAML3 MAN1A2 MAN2A2 MAP2K3 MAP3K10 MAP3K15 MAP3K3 MAP3K4 MAP3K5 MAP3K6 MAP3K7CL MAPK10 MAPK13 MAPK3 MAPRE2 MAST1 MAST4 MATCAP1 MB21D2 MBTPS2 MCAM MCF2L2 MDM2 ME1 METRNL MICA MICB MIDN MIIP MIOS MKNK2 MLKL MLLT6 MMAA MPI MPP1 MPV17L MRPL10 MRPL58 MRPS21 MSC MTMR10 MTMR6 MTREX MVP MXD1 MYC MYD88 MYLK3 MYNN MYO1F MYO5A MYO7B NABP1 NACC2 NADK2 NALF2 NARF NCF4 NCOA2 NDRG1 NDRG3 NDUFA11 NDUFA9 NDUFB8 NELFE NEO1 NETO2 NEUROD2 NIPAL2 NIPSNAP1 NIT1 NKIRAS1 NLRP5 NMD3 NME8 NMRK1 NOP56 NOTCH2 NPAS2 NPC1 NPDC1 NPHP4 NR1D1 NR1D2 NR1I2 NRDE2 NT5E NUAK2 NUBP1 NUCB2 NUDT5 NXPE3 OAS1 ODAPH ODF2L OGFOD3 OGFRL1 OPALIN OPN3 OR10A4 OR13F1 OR56A4 OSBP2 OSBPL6 OSTF1 OXR1 P2RX5 PACRGL PAG1 PAK6 PALLD PAM PAQR3 PAQR7 PAX9 PCBP4 PCCA PCTP PCYT1A PDCD10 PDCD1LG2 PDCD4 PDCL3 PDE4D PDE7A PDGFA PDK3 PDP2 PDZD11 PELO PER1 PERP PFKFB3 PFKL PGAP1 PGS1 PHC2 PHF11 PHKA2 PHLDA1 PHLDA3 PIANP PIAS3 PIGF PIH1D1 PIK3C2B PITPNC1 PITPNM1 PLAUR PLCB1 PLCD1 PLD1 PLD2 PLEKHF1 PLEKHG3 PLIN3 PLOD3 PLPP2 PLSCR3 PLXNC1 PLXND1 PMFBP1 PNP POC1B POLDIP3 POLR1E POLR1H POLR3C POP1 PPA1 PPARG PPDPF PPID PPM1N PPOX PPP1R16A PPP2R2B PPP4R1 PPP4R2 PPP5C PPT1 PRDM8 PRDX4 PRKCD PRKD3 PRLHR PRMT3 PROCA1 PROZ PRPF6 PSMA6 PSMB2 PSMC5 PSMG3 PTMS PTP4A1 PTPN13 PTPN2 PTPRM PXK RAB11FIP5 RAB18 RAB31 RABAC1 RADX RALGDS RAMAC RANBP9 RAP2A RAPGEF1 RAPH1 RARG RASSF2 RBL2 RCAN2 RCL1 RCN1 REG4 RET RETSAT REV3L RFESD RFNG RFX2 RGMB RGS6 RHBDD1 RHPN2 RIOX2 RIPK2 RNASET2 RNF112 RNF14 RNF141 RNF144B RNF149 RNF19A RNF44 RNF6 RNFT1 RNH1 ROGDI ROPN1L RORA RORC RPL38 RPRM RPS17 RPS24 RPS6 RPS6KA3 RPS6KB2 RTL8C RUNX1 RUVBL1 RWDD4 S100A13 S100A6 SAMD13 SATB1 SAXO6 SBF2 SBNO2 SCD SCRN1 SCT SDE2 SDF4 SEC14L1 SEC23A SEC31B SEC62 SECTM1 SELL SETD3 SETD7 SETDB2 SFXN2 SFXN3 SGSM2 SH2B2 SH3BP1 SHISA5 SHISAL2A SHQ1 SHROOM2 SIAE SIDT2 SIPA1 SLAMF1 SLAMF6 SLC15A4 SLC25A12 SLC25A19 SLC25A20 SLC25A31 SLC25A43 SLC27A2 SLC2A1 SLC35G1 SLC37A4 SLC38A5 SLC38A9 SLC4A10 SLC6A9 SLC9A1 SLC9B2 SLCO6A1 SLIRP SLK SMAD3 SMAP1 SMAP2 SMARCD2 SMOX SNAP23 SNAPC1 SNRK SOX5 SOX6 SP140L SP4 SPART SPATS2L SPIDR SPOCK2 SPTBN1 SPTY2D1 SRD5A3 SRGN SSBP3 ST3GAL4 STAT1 STAT3 STC2 STIM1 STING1 STN1 STOM STON1-GTF2A1L STX11 SUCLA2 SUPT20H SYNM SYTL2 TAF12 TANC2 TBC1D2 TBC1D31 TBC1D5 TBC1D8 TBCA TBCCD1 TBX2 TBX21 TC2N TCEAL3 TCP11L1 TDP1 TDRKH TENT4B TGFBR2 THAP3 THBS1 THEMIS THOC3 TIFA TIPARP TJP2 TM4SF18 TM6SF1 TMCC3 TMED8 TMEM119 TMEM138 TMEM156 TMEM167B TMEM184B TMEM209 TMEM263 TMEM64 TMEM71 TMEM9B TMTC4 TNFAIP3 TNFRSF10B TNFRSF1B TNFRSF25 TNFSF13B TOB1 TOMM7 TP53INP1 TP53INP2 TPCN1 TRADD TRAK1 TRAPPC1 TRIB2 TRIM14 TRIM25 TRIT1 TRPS1 TSHZ3 TSSK6 TTC39C TTF1 TTLL12 TUFM TXK TXN TXNIP TYMP UBE2H UBL3 ULK1 UNC93B1 USP10 USP30 VAMP3 VDR VGLL2 VIM VPS4B VPS50 VSIG1 VWA3B WDFY2 WDFY3 WDR3 WDR59 WDR70 WIPI1 WNK2 WRN XRCC1 XRRA1 YBX3 YIF1A YKT6 ZBTB38 ZC2HC1A ZC3H6 ZCRB1 ZDHHC9 ZFAND2B ZFP1 ZFP36L1 ZFP90 ZFYVE28 ZMAT3 ZNF195 ZNF214 ZNF232 ZNF281 ZNF574 ZNF624 ZNF652 ZNF74 ZNF837 ZNRF1
Column: pone.0038510.s006.xls-Sheet1-Gene_Name

Genes (588): ABCA1 ABCB1 ABCB4 ABCB8 ABCD1 ABCF2 ACE ACKR3 ADA ADAM10 ADAM12 ADAM15 ADAMTS12 ADCY3 ADD2 ADISSP ADPRH ADTRP AFDN AGFG2 AGO4 AGPAT4 AHCTF1 AIRE AK4 ALDOC ALPK2 ALS2CL AMPD2 ANK1 ANKRD13B ANKRD22 ANKRD28 ANKRD50 ANO9 ANTXR2 ANXA5 APOD APOL1 APOL3 AQP3 ARHGEF11 ARL3 ATG16L2 ATP6V0A1 ATP6V0A4 AUTS2 B3GALNT2 B3GALT2 B4GALNT4 BACH2 BCL9L BCS1L BFSP1 BLK BMAL1 BSCL2 C3AR1 CA2 CACNA1A CACNA2D4 CACNB3 CALHM6 CALM1 CAPN12 CARD11 CARMIL2 CARS1 CASK CASR CAVIN1 CCDC107 CCDC184 CCL20 CCR1 CCR2 CCR5 CCR6 CCR9 CCSAP CD274 CDC42EP3 CDH4 CDKN1A CDS1 CEACAM3 CEBPD CENPT CERK CFH CFHR2 CFHR3 CFLAR CFP CHIT1 CHN1 CHODL CHRM3 CILP2 CIMAP1B CLCC1 CLEC7A CLIC3 CLOCK CNN2 COL23A1 COL4A4 COL5A1 COL5A3 COL6A3 COLQ CORO2A CPNE7 CR1 CRACR2A CRAT CREB3L3 CRYBG3 CSNK1E CST6 CTIF CTSB CTSH CXCL8 CXCR6 CYB561 CYCS CYP27B1 CYSTM1 CYTH3 DAB1 DAPK2 DEAF1 DERL1 DHRS12 DHX32 DHX58 DLEC1 DLEU7 DMAP1 DNAJB6 DOLPP1 DPP4 DRC2 DRC9 DSE DST DTX1 DUSP1 DUSP16 DUSP7 DVL1 ECE1 EEF1AKMT3 ELOVL4 ELOVL6 EMP1 ENPP2 ENTPD6 EPAS1 EPG5 EPHA4 EPHB6 EPS8L2 ERN1 ERP29 ETFDH ETV7 EVC EVC2 EXT1 F12 FA2H FAM13A FBXL16 FBXO2 FBXO44 FES FEZ1 FGD2 FHL1 FKBP11 FKBP1B FLNB FLOT1 FLT3LG FLYWCH1 FSD1 FTSJ3 FURIN FUT1 FYCO1 G0S2 GAB3 GABBR1 GADD45A GALNT10 GAS2L1 GATAD2A GBGT1 GBP5 GFOD2 GIMAP1 GIMAP4 GIMAP5 GIPC1 GLA GLDC GNA15 GNB1L GOLGA7B GPD1L GPR150 GPR157 GPR25 GPT GRAMD1B GREM2 GUCA1B HARS1 HDGF HECA HIC1 HKDC1 HLF HLX HPGD HPN HSD11B1 HSD3B7 HSF4 HUNK HYAL3 ICOSLG IFI44 IFITM1 IFITM2 IFITM3 IGSF22 IL12RB1 IL12RB2 IL15RA IL17A IL17F IL17RC IL17RE IL18RAP IL1R1 IL1R2 IL21R IL23R IL26 IL4I1 IL6R IL7R IMPDH1 IRF1 IRF5 ITGA3 ITGA4 ITGA5 ITGA6 ITGAX JUN KAT2A KCNA2 KCNA3 KCNE3 KCNN4 KCTD15 KIAA1217 KIF5C KIT KLF8 KLHL17 KLHL5 KLRB1 KMT5A LAG3 LAPTM4B LAPTM5 LATS2 LCN12 LEMD1 LHFPL2 LIMS1 LINGO4 LMO4 LMTK1 LONRF3 LPCAT4 LRP11 LRP12 LRRC56 LTBP4 LTK MACC1 MAEA MAGED4 MAML3 MAN2A2 MAP3K12 MAP3K3 MAP3K4 MAPK10 MAPK3 MAST1 MATN2 MB21D2 MCAM MCF2L2 MCHR1 ME1 METRNL MGAT4A MGLL MIGA2 MINK1 MKNK2 MMP17 MMP24 MOCOS MORN3 MPI MPO MTRR MVP MXD1 MXI1 MYADM MYBPC2 MYC MYOM2 NBEAL2 NCF4 NCLN NDRG1 NECAB3 NEIL2 NELFA NEO1 NIBAN2 NMRK1 NMU NOAZFP NOL3 NOSIP NPC1 NPDC1 NR1D1 NR1D2 NRIP1 NT5E NTN4 NUAK2 ODAPH OPRL1 OSBP2 OSTF1 OTUB2 P2RX5 PAG1 PAK2 PALLD PARP3 PAX5 PBXIP1 PCBP4 PDCD4 PDE4B PDLIM4 PER3 PERP PGBD5 PGK1 PGS1 PHF11 PHKA1 PHLDA1 PIM1 PITPNC1 PKLR PLA2R1 PLAUR PLD1 PLEKHF1 PLEKHG1 PLEKHG5 PLEKHN1 PLPP2 PLSCR3 PLXNC1 PLXND1 POF1B POLR1B POLR3E POMT1 POU4F1 PPCDC PPP2R2B PPP4R1 PPT1 PRKCD PRNP PROCR PTEN PTGDS PTGFRN PTPN13 PTPRM PTRH1 PXDC1 PXK RAB11FIP5 RAB3A RANBP9 RARG RBM17 RCL1 RELL2 RETREG1 RGS14 RGS18 RHEBL1 RHOC RHPN1 RIMS3 RIPK2 RNF144B RNF19A ROPN1L RORA RORC RPL15 RPL17-C18orf32 RPL18 RPL23 RPL39 RPS6KA3 RTN4R RTN4RL1 RUNX1 S100A1 S100A4 S100A6 SACK1H SAMD4A SASH1 SATB2 SCRN1 SEMA6C SERBP1 SETD7 SFXN2 SFXN3 SH2B2 SH2D3A SH2D6 SH3GLB2 SHC1 SHC4 SHISAL2A SIAE SIGLEC9 SIRPG SLAMF1 SLC16A3 SLC16A5 SLC19A2 SLC27A4 SLC27A5 SLC2A3 SLC35G1 SLC38A5 SLC44A3 SLC4A10 SLC6A15 SLITRK5 SMAD3 SMOX SNX9 SOCS3 SOX5 SPART SPOCK2 SPOPL SPRY1 SPSB1 SPTAN1 SRD5A3 SSBP3 ST6GALNAC1 STN1 STOM STON2 SUSD3 SYTL1 TANC1 TANC2 TAP2 TAPBPL TBC1D14 TBC1D2 TBL1X TCEAL3 TDRKH TENM4 TGFA TGFBR2 THAP10 THBS1 THBS3 THEM5 THOC3 TIMP1 TLCD3A TLCD5 TLX2 TMCC2 TMEM169 TMEM184B TMIGD2 TMPRSS3 TNFRSF10B TNFRSF25 TNFSF13B TNS3 TOB1 TPBG TPI1 TRADD TRAF3IP2 TRIB2 TRIM46 TRIM47 TRIM69 TRPS1 TSHZ2 TSHZ3 TSPAN15 TSPAN18 TTC22 TTC39C TTLL2 TUFT1 TULP3 TUT1 TWNK TXK TYMP UBXN10 UBXN11 ULK4 UNC93B1 USP19 USP30 UXS1 VCL VDR VSIG1 VSIR WDR43 WDR54 WDR59 WDR86 WNT10B WNT5B WWC1 XPNPEP2 XYLT2 YBX2 YBX3 YWHAH ZBTB32 ZC3H12A ZC3H12C ZDHHC4 ZDHHC9 ZFP36L1 ZFYVE28 ZNF341 ZNF516 ZNF652 ZNF76 ZNF766 ZNF775 ZNRF1 ZP3
Column: pone.0038510.s005.xls-Sheet1-Ensemble_ID
Caption: identified the known disease associations for each pertinent transcript using the GWAS catalog [22], (**Table S1**)  Known GWAS disease associations within upregulated transcripts in Th17-enriched cells compared to Th17-negative CD4+ T cells according to RNASeq.(XLS)  Click here for additional data file

Genes (651): ABCA1 ABCB1 ABCB4 ABCB8 ABCC10 ABCD1 ABCF2 ACE ACKR3 ADA ADAM10 ADAM12 ADAM15 ADAMTS12 ADCY3 ADD2 ADISSP ADPRH ADTRP AFDN AGFG2 AGO4 AGPAT4 AHCTF1 AIRE ALDOC ALPK1 ALPK2 ALS2CL AMPD2 ANK1 ANKRD13B ANKRD22 ANKRD28 ANKRD50 ANO9 ANTXR2 ANXA5 APOD APOL1 APOL3 AQP3 ARHGEF10 ARHGEF11 ARL3 ATG16L2 ATP6V0A1 ATP6V0A4 AUTS2 B3GALNT2 B3GALT2 B4GALNT4 BACH2 BBOF1 BCL9L BCS1L BFSP1 BLK BMAL1 BOP1 BSCL2 C16orf86 C2CD4A C2CD4B C3AR1 C4orf50 CA2 CACNA1A CACNA2D4 CACNB3 CALHM6 CALM1 CAMSAP1 CAPN12 CARD11 CARMIL2 CARS1 CASK CASR CAVIN1 CCDC107 CCDC184 CCL20 CCNQ CCR1 CCR2 CCR5 CCR6 CCR9 CCSAP CD274 CDC42EP3 CDH23 CDH4 CDKN1A CDS1 CEACAM3 CEBPD CENPT CERK CFH CFHR1 CFHR3 CFLAR CFP CHIT1 CHN1 CHODL CHRM3 CILP2 CIMAP1B CITED2 CLCC1 CLEC7A CLIC3 CLOCK CNN2 COL23A1 COL4A4 COL5A1 COL5A3 COL6A3 COLQ CORO2A CPNE7 CR1 CRACR2A CRAT CREB3L3 CRYBG3 CSNK1E CST6 CTIF CTSB CTSH CXCL8 CXCR6 CYB561 CYCS CYFIP1 CYP27B1 CYSTM1 CYTH3 DAB1 DAPK2 DEAF1 DERL1 DHRS12 DHX32 DHX58 DLEC1 DLEU7 DMAP1 DNAJB6 DOC2B DOLPP1 DPP4 DRC2 DRC9 DSE DST DTX1 DUSP1 DUSP16 DUSP7 DVL1 ECE1 EEF1AKMT3 ELOVL4 ELOVL6 EMP1 ENPP2 ENTPD6 EPAS1 EPG5 EPHA4 EPHB6 EPS8L2 ERN1 ERP29 ESYT1 ETFDH ETV7 EVA1C EVC EVC2 EXT1 F12 FA2H FAM13A FAM50B FBXL16 FBXO2 FBXO44 FES FEZ1 FGD2 FHL1 FKBP11 FKBP1B FLNB FLOT1 FLT3LG FLYWCH1 FRY FSD1 FTSJ3 FURIN FUT1 FYCO1 G0S2 GAB3 GABBR1 GADD45A GALM GALNT10 GAS2L1 GATAD2A GBGT1 GBP5 GFOD2 GIMAP1 GIMAP4 GIMAP5 GIPC1 GLA GLDC GNA15 GNB1L GOLGA7B GPD1L GPR150 GPR157 GPR25 GPR34 GPT GRAMD1B GREM2 GUCA1B HARS1 HAUS7 HDGF HECA HIC1 HKDC1 HLF HLX HPGD HPN HSD11B1 HSD3B7 HSF4 HUNK HYAL3 ICOSLG IFI44 IFITM1 IFITM2 IFITM3 IGF2 IGSF22 IL12RB1 IL12RB2 IL15RA IL17A IL17F IL17RC IL17RE IL18RAP IL1R1 IL1R2 IL21R IL23R IL26 IL4I1 IL6R IL7R IMPDH1 IRF1 IRF5 ITGA3 ITGA4 ITGA5 ITGA6 ITGAX JUN KAT2A KCNA2 KCNA3 KCNE3 KCNN4 KCTD12 KCTD15 KIAA1217 KIF5C KIT KLF8 KLHL17 KLHL5 KLRB1 KMT5A LAG3 LAPTM4B LAPTM5 LATS2 LCN12 LCNL1 LEMD1 LGALS3 LHFPL2 LIMS1 LIMS3 LINGO4 LMO4 LMTK1 LONRF3 LPCAT4 LRFN4 LRP11 LRP12 LRRC56 LST1 LTB LTBP4 LTK MACC1 MAEA MAGED4 MAML3 MAN2A2 MAP3K12 MAP3K3 MAP3K4 MAP3K7CL MAPK10 MAPK3 MAST1 MAST4 MATN2 MB21D2 MCAM MCF2L2 MCHR1 MDM2 ME1 METRNL MGAT4A MGAT5 MGLL MIGA2 MINK1 MKNK1 MKNK2 MMP17 MMP24 MOCOS MORN3 MPI MPO MPRIP MTRR MVP MXD1 MXI1 MYADM MYBPC2 MYC MYO5A MYOM2 NADK NBEAL2 NCF4 NCLN NDRG1 NECAB3 NEIL2 NELFA NEO1 NIBAN2 NMRK1 NMU NOAZFP NOL3 NOSIP NPC1 NPDC1 NPHP4 NR1D1 NR1D2 NRIP1 NT5E NTN4 NUAK2 ODAPH OPRL1 OSBP2 OSTF1 OTUB2 P2RX5 PAG1 PAK2 PALLD PALM2AKAP2 PARP3 PAX5 PBXIP1 PCBP4 PDCD4 PDE4B PDE4D PDLIM4 PER3 PERP PFKFB3 PGAP6 PGBD5 PGK1 PGS1 PHF11 PHKA1 PHLDA1 PIK3R6 PIM1 PITPNC1 PKIG PKLR PLA2R1 PLAUR PLD1 PLEKHF1 PLEKHG1 PLEKHG5 PLEKHN1 PLPP2 PLSCR3 PLXNC1 PLXND1 POF1B POLR1B POLR1C POLR3E POMT1 POU4F1 PPCDC PPP2R2B PPP4R1 PPT1 PRKCD PRNP PROCR PRR5 PRSS50 PTEN PTGDS PTGFRN PTPN13 PTPRM PTRH1 PXDC1 PXK PXN RAB11FIP5 RAB3A RANBP9 RAPGEF3 RARG RBM17 RCL1 RELL2 RETREG1 RGS14 RGS18 RHEBL1 RHEX RHOC RHPN1 RIMS3 RIOX2 RIPK2 RNASET2 RNF144B RNF19A ROPN1L RORA RORC RPL15 RPL17 RPL18 RPL23 RPL39 RPS6KA3 RRBP1 RTN4R RTN4RL1 RUNX1 S100A1 S100A4 S100A6 SACK1H SAMD4A SASH1 SATB2 SCRN1 SEC31B SEMA6C SERBP1 SETD7 SFXN2 SFXN3 SH2B2 SH2D3A SH2D6 SH3GLB2 SHC1 SHC4 SHISAL2A SIAE SIGLEC9 SIRPG SLAMF1 SLC16A3 SLC16A5 SLC19A2 SLC27A4 SLC27A5 SLC2A3 SLC35G1 SLC38A5 SLC44A3 SLC4A10 SLC6A15 SLITRK5 SMAD3 SMIM3 SMOX SNX9 SOCS3 SOX5 SPART SPOCK2 SPOPL SPRY1 SPSB1 SPTAN1 SRD5A3 SSBP3 ST6GALNAC1 STN1 STOM STON1 STON2 SUSD3 SYNJ2 SYTL1 TACO1 TANC1 TANC2 TAP2 TAPBPL TBC1D14 TBC1D2 TBL1X TCEAL3 TDRKH TENM4 TGFA TGFBR2 THAP10 THBS1 THBS3 THEM5 THOC3 TIMP1 TLCD3A TLCD5 TLE1 TLX2 TMCC2 TMEM121 TMEM169 TMEM184B TMIGD2 TMPRSS3 TNFRSF10B TNFRSF25 TNFSF13B TNS3 TOB1 TPBG TPI1 TRADD TRAF3IP2 TRIB2 TRIM46 TRIM47 TRIM69 TRPS1 TSHZ2 TSHZ3 TSPAN15 TSPAN18 TTC22 TTC39C TTLL2 TUBB3 TUFT1 TULP3 TUT1 TXK TYMP UBXN10 UBXN11 ULK4 UNC93B1 USP19 USP30 UXS1 VCL VDR VEGFA VLDLR VSIG1 VSIR WDR43 WDR54 WDR59 WDR86 WNT10B WNT5B WWC1 XPNPEP2 XYLT2 YBX2 YBX3 YWHAH ZBTB32 ZC3H12A ZC3H12C ZDHHC4 ZDHHC9 ZFP36L1 ZFYVE28 ZNF341 ZNF516 ZNF652 ZNF692 ZNF76 ZNF766 ZNF775 ZNRF1 ZP3
Column: pone.0038510.s005.xls-Sheet1-Gene_Name

Paper: PMC3371029
